Paper: PMC10829723
Gene lists read by software from the paper's tables and supplementary files (Rummagene). Names were converted to human gene symbols, whatever the organism studied; row order is not kept.

Column: mmc1.docx-0-Gene
Genes (5): GAPDH, KLK4, AMTN, ODAPH, DSPP

Column: mmc1.docx-1-Gene
Genes (91): MUC19, MAPK15, HLA-DRB5, CAP1, CHIA, DMD, EPS8L1, ZKSCAN8, OSGIN1, OR2T35, MLST8, PIK3C2B, PPP1R26, CNOT12, COX18, POR, GNAL, ASB13, LY86, COPE, DNAJC17, PIPOX, GAPVD1, FGF18, SHC4, ANKLE1, PALM3, TMUB2, SLC68A1, ODAPH, ANTXRL, CRACD, ZNF280A, ZNF257, OTOL1, NUDT13, HAPLN3, ZBED5, CYP39A1, ENTREP3, FCGBP, CFAP251, HTATIP2, TLE1, NEK1, PAX7, TNRC6B, ZBTB49, RIMS2, ATP6V0D2, CD44, DONSON, AKAP3, CRAT, OR2T11, HELB, MAML3, OR1S1, IL21R, FRMPD1, RAI1, RIPK3, HTR3A, GYS1, PDLIM5, SCN3A, AHNAK2, LTBP4, SYT9, CYP7A1, RP1L1, WRAP53, PKD1L2, RECK, TRIM22, HLA-DRB1, SET, IGSF10, ZNF141, LFNG, CAPRIN2, ERAP1, SPAG5, CD2, GNG14, CYP3A4, OR2D2, STK36, TREX1, KRT82, BIN2
